Paper: PMC5345635
Source: Rummagene, which extracts columns of genes from supplementary tables. Genes are given as human symbols even where the study used another organism, and not in the table's order.

Column: JCMM-21-816.nxml--Gene_symbol
Caption: the term ‘blood vessel morphogenesis’ as being functionally enriched (Table 1). This term comprised **3**  Members of the term ‘blood vessel morphogenesis’, identified as functionally enriched for the down‐regulated genes in DH82 cells persistently infected with canine distemper virus by WebGestaltVEGFBTHBS2LOC476202EDN1F3ITGA7CYR61HPGDFGFR2CXCR4SERPINE1LOC100856661SERPINF1SRPX2HYAL1COL4A2CXCL12NTRK2CAV1GJC1RASA1EGFL7PTK2BMP4ITGB1LEF1POFUT1ZFPM2FOXM1
Genes (27): ITGA7, CXCL12, ITGB1, HPGD, EDN1, HYAL1, FGFR2, RASA1, NTRK2, GJC1, COL4A2, BMP4, SRPX2, THBS2, SERPINF1, POFUT1, VEGFB, F3, FOXM1, PTK2, LEF1, SERPINE1, CCN1, CAV1, EGFL7, ZFPM2, CXCR4
